Gene lists read by software from the paper's tables and supplementary files (Rummagene). Names were converted to human gene symbols, whatever the organism studied; row order is not kept.

Genes (5): CD53 CD63 CD81 CD82 CD9
Column: fcell-08-00598.nxml--Tetraspanin
Caption: those critical for HSPC function, such as quiescence, self-renewal, differentiation, adhesion, migration, and signaling (**Table 1**)  Tetraspanins and HSC RegulationTetraspanins identified as surface markersCD9CD82CD53CD81Tetraspanins identified to regulate quiescenceTetraspanins identified to regulate asymmetric cell division and differentiationCD63

Paper: PMC7381308
